Gene lists read by software from the paper's tables and supplementary files (Rummagene). Names were converted to human gene symbols, whatever the organism studied; row order is not kept.

Genes (27): ALK, BRCA1, BRCA2, CD274, CDK4, EGFR, ERBB2, ESR1, FGFR1, FGFR2, FGFR3, KIT, MDM2, MET, MLH1, MSH2, MSH6, MYC, NTRK1, NTRK2, NTRK3, PDGFRA, PDGFRB, PGR, RET, ROS1, TERT
Column: CAS-116-2868-s002.xlsx-Table_S2-Unnamed_1

Genes (8): ALK, BRAF, EGFR, ERBB2, KRAS, MET, RET, ROS1
Column: CAS-116-2868-s002.xlsx-Table_S4-Table_S4_Logistic_regression_analysis_of_LUAD_in_the_C-CAT_and_GENIE_databases

Genes (17): AFMID, ALK, BRAF, EGFR, ERBB2, KRAS, MAP2K1, MET, MYB, MYBL1, NFASC, NRG1, NTRK1, RET, ROS1, STS, TP53
Column: CAS-116-2868-s002.xlsx-Table_S5-Unnamed_1

Genes (56): ABCB9, ACACA, ACO2, ADCY9, ADGRV1, AFG1L, AGL, AHI1, AKAP9, AKT3, ALCAM, ARFGAP3, BMS1, BRF1, CAND1, CDH26, CNTN1, COL24A1, CRTC1, CYP4A22, DCDC1, DPH6, EGFR, FAF1, HNF4A, HSD17B7, IL1RAPL1, KMT2C, MEI1, MEST, NFIB, NUP210, PALMD, PCNT, PIK3C2G, PKHD1, PLPPR5, POTEA, POU2F1, POU2F3, PPP1R27, PPP2R5E, PSME3, PTPRT, RASGRF1, RASGRF2, RASSF3, RTN4RL1, SH3D19, SPEG, STAU2, TANGO6, TTC17, VAC14, ZNF257, ZNF346
Column: CAS-116-2868-s002.xlsx-Table_S7-Unnamed_2

Paper: PMC12485665
